Source: Rummagene, which extracts columns of genes from supplementary tables. Genes are given as human symbols even where the study used another organism, and not in the table's order.

Genes (7): SIRT1, SIRT2, SIRT3, SIRT4, SIRT5, SIRT6, SIRT7
Column: 42995_2024_Article_269.nxml-Table_3-Gene

Genes (17): ATG9A, BAX, CREB3L4, FASLG, GADD45A, IGFBP2, MCM3, MCM4, MCM5, MCM6, MCM7, MCM8, PARP3, PCNA, POLA1, UCP3, ULK2
Column: 42995_2024_Article_269.nxml-Table_4-Pathways

Paper: PMC12102419
